Source: Rummagene, which extracts columns of genes from supplementary tables. Genes are given as human symbols even where the study used another organism, and not in the table's order.

Genes (16): ACTB ALDOA ENO1 GAPDH GPI HK2 LDHA PDK1 PFKL PGAM1 PGK1 PIP4K2C PIP5K1C PKM SLC2A1 TPI1
Column: mmc1.docx-0-Gene
Caption: Supplementary material

Paper: PMC6604371
